Paper: PMC10057604
Gene lists read by software from the paper's tables and supplementary files (Rummagene). Names were converted to human gene symbols, whatever the organism studied; row order is not kept.

Column: pharmaceuticals-16-00473.nxml--Name
Caption: on membranes. GAPDH was used for the internal reference. Primary antibodies are listed in **Table 3**  The primary antibodies used in this study for Western blotFOXO3BMP2Collagen IIMMP-13MMP-3cleaved Caspase-3cleaved Caspase-9GAPDH
Genes (5): GAPDH, BMP2, MMP13, MMP3, FOXO3
